Paper: PMC12721125 (part 81 of 164)
Source: Rummagene, which extracts columns of genes from supplementary tables. Genes are given as human symbols even where the study used another organism, and not in the table's order.

Column: peerj-13-20467-s006.xlsx-c5_go_v2023_2_Hs_symbols-Unnamed_236
Genes (725): RNF6, CTNNBL1, ESRRA, SEMA3G, ZFPM2, MED20, MAG, CD24, SPRR2A, KCNIP1, MICU3, MYH3, DUSP3, DHX57, FCGR1A, GABRA4, SOCS4, KCNH5, KCNJ1, DUSP10, DEAF1, VEGFA, USP3, TMPRSS2, EPHA3, HEY2, NFATC2, CNR1, NF2, STK39, TTC5, GRXCR1, FXN, TCAP, SLC31A1, DTNA, CAMK2A, RARB, PLAAT3, DPYD, MLH1, SNX25, DSTYK, LSM4, MAP1S, SMARCAL1, GJC3, MRPL37, RAPGEF3, ECPAS, PF4, MSX2, RIOK3, NOXO1, MAFB, DLG5, GHITM, RANGAP1, PSMD9, MTOR, NPY, PARN, GPIHBP1, GPR108, PRPSAP1, CXCR2, FERMT2, PKN1, FBXL4, PRDM13, ELL3, PSMF1, NDUFB7, IL6R, EYA2, PYROXD1, SNAP47, EGFLAM, NSMCE2, CACNA2D4, CROCC, E2F7, SMAD1, GNMT, IQGAP1, CXCL13, PPP1R8, PRPH2, EPHB4, FNDC4, SHB, TIRAP, MYCBP2, IRS2, COBL, RUVBL2, PRKAG3, SYT5, OR2A2, FBXW7, SHISA7, PIK3CG, TGFB2, PRKCE, HSD17B1, JAM3, CYP3A7, KIRREL1, HMGB2, SMARCA4, PCBP2, FEZF2, MED1, PRKDC, MCAM, CGA, EVI5, HYAL2, MIF, MTPN, TF, SRP68, CXCR4, SLC25A13, KCNQ4, COX10, MEF2C, LYAR, DDR1, SENP1, TH, XKR8, STMN2, NSRP1, IL7, CHP1, ELOVL6, HOPX, DLL4, HECW2, CITED4, IFNE, WNT11, MC4R, CELA2A, TGFBR3, ITPR1, TFR2, LPIN1, KCNQ3, CHEK1, UBC, RAB43, IKZF5, SMPD3, GAPDH, TGOLN2, TAB1, SLC29A4, SGIP1, GPNMB, DFFB, PIBF1, HECW1, CMKLR1, OSR2, IFT140, VPS50, H1-4, MEIS1, DAAM2, FANCA, CTNS, DEFB112, TLR2, PTPRC, GDPD1, LPAR1, TEX101, SMURF2, FEZ1, HPF1, IFT20, IL23R, PLA2G6, DLG1, XCL1, NFE2L2, ETV2, OR10J5, C1GALT1C1L, FGR, NUFIP1, ZFP36, ULK1, RTP5, ROMO1, DRD4, HTR7, CSNK2B, TOX3, APOL1, XRCC5, NOTCH1, QKI, DISC1, EPHB3, SOD1, PDHA1, VWA2, HK1, PRELID1, GGTLC2, JMY, PTPRN2, GRIA2, TGFBRAP1, FBH1, MCU, WAC, PYCR2, HENMT1, TNFAIP3, EDEM1, GAS6, MAST1, NLRP3, PFDN6, FLCN, GREM1, EIF5, CEBPA, GPR37L1, CCL26, IMPDH2, ELMO2, SMAD3, NCOA2, CTSF, CX3CL1, CYP2S1, HIP1, DOP1B, NRDC, MAS1, NLRP10, GRPEL2, PHKG2, TBXA2R, CDC42BPA, TNN, RIPK1, H1-3, TOMM40, GJE1, PSMG2, GALNT4, GOLGA8R, VPS4B, EGLN2, SLC17A6, CTPS1, SSH1, FUT2, MCOLN1, REC8, MTMR8, KLHL20, SART3, LZTS1, SLITRK4, CD36, FGL1, ITPR3, LYPLA1, RASAL3, ELOVL4, C2orf69, CLEC9A, RIPK2, SIPA1L1, PTK6, P2RX2, PNN, MAPT, DLD, PCLO, PLA2G1B, DEFA5, TRPC1, CLN6, PIK3CB, ITK, MYLK, CCNC, PCSK9, CFHR4, KL, SNCA, VPS13D, CDC42, SLC6A14, HEPHL1, KRIT1, OTC, EGR1, PHGDH, MAEA, GRM8, IL1RAP, TCF4, FGGY, NEDD4L, IL7R, GHRH, CSNK1E, SYT7, SNRPE, FBXW8, CCND1, FMR1, PROS1, DNAAF11, PLCG1, RBM47, KCNA5, CD84, DDX11, CEP85, MESP1, HERC5, SLC44A4, FGF16, CIB1, FAT3, DBNL, CFTR, FAF1, LAMP1, TPM3, CCNL2, ENPEP, PYCARD, SRC, RFX3, PROX1, NLN, TBX3, OR4F6, UBN1, CBL, PRKCB, MEPCE, TRAF2, EHD4, KCNK1, CYP26B1, GOLGA4, SLC20A2, TGFBR1, HLA-DRB1, ERBB3, KDM4D, CLTC, TNRC6B, NOTCH2, GRIN2D, GPR158, CSRP2, CEP170B, CCN2, SFRP2, LAMA5, CCPG1, SLC7A8, ELF3, DHX9, SERPINB6, F2, SREBF1, CACNA1S, LPCAT1, RAMP3, VCAN, LILRB4, PRDX6, FZR1, PFN4, SYCE2, CNGB1, TWIST1, EHMT2, GEMIN5, KIF26B, CRYBA1, CYTH2, FANCG, ATP6V1B2, KDM5D, IL1A, DDX25, DKC1, PIK3AP1, KIF26A, CNOT7, LCP1, CLN3, COL4A3, NANP, VILL, KSR2, H2AC25, FTO, HSD17B10, MPP7, POU2F3, NUMA1, OR4A16, FFAR1, CCBE1, KIF14, SOX10, EPHB1, SSNA1, GHR, ZNF205, ERCC6, E2F4, SALL1, P2RY2, HLA-DRB3, LY96, LACC1, RASA1, UNC13D, TBC1D16, RIF1, STRA8, GMFG, CHMP3, SIN3A, PARP10, RHOJ, ERBB4, CDC14C, WNT5B, DNAH9, GNA13, CHMP7, LAPTM5, EIF4G1, PTPRS, SCARB2, GRID2, TXNDC12, DERL1, NQO1, STXBP1, CAMK1D, LAPTM4B, UQCRC1, NFKBID, FGF1, CCDC93, CHST7, SNX30, MPST, MEFV, IL12B, KANK2, CDKL3, KHDRBS1, CREB1, DSP, MIDEAS, RMND5B, OR4C16, KLRC1, PPP1R9B, DRD3, NR1D1, DEFA3, STX17, RHEB, GIP, RACK1, SIRT1, PTX3, MACF1, SELE, CDH5, PRKCZ, RHAG, GABBR2, PDE4D, BOLA1, ITGA6, USP36, KLF11, CDA, STAT6, CT55, TP73, ETS1, WFS1, XIAP, ORC4, EIF2AK2, GPR137B, S1PR4, ZBTB6, PIK3R1, KLRF2, TRAF3IP2, JUN, SCRIB, CDH24, KBTBD6, CHRM2, DVL2, CTNND2, SHANK2, MAP2, OLIG2, DDX60, MAJIN, KIAA1755, H3-3A, CCL13, TNF, CASP10, DUXA, RGS2, MADCAM1, SLC9B2, PDK1, LGALS8, OR4S2, BRSK1, PDE4B, EME1, MFHAS1, CEP89, CDC20, TCF21, TLR9, METTL8, EP300, FOXP1, SCAMP5, TRPM2, KCNA6, SHMT1, EDNRB, LRRK1, PNPLA2, CLDN5, IRAK1, UGT2B17, EFNA5, WNT3, CENPV, LLGL1, MGAT2, CD180, MAPRE3, CST9, SUV39H1, NABP1, NUBP1, ZFPM1, CDKL4, CHSY3, MYBL1, DYSF, SMC1A, PPP1CA, SLCO4C1, PBLD, SUMO4, RUFY3, RHBDD2, SRP54, RYR1, SLC11A1, MAK16, INSIG1, RANGRF, DMC1, GPR151, MYO6, FGFR2, TNNT2, SDCBP, IFNA7, VPS9D1, SELPLG, MTDH, SLC7A11, POMC, PABPN1L, PTK7, TRIM8, JAK2, ITGAV, DYNLRB1, TGFB1, LIMS1, CCNL1, PRAP1, EGLN1, VCL, FSHB, RPS27L, RPTOR, GNAZ, HOXB1, PEX1, CNOT9, EIF4G2, OCRL, GRP, TNKS2, SOCS5, KDM5B, HDAC4, GEMIN2, HTR1B, SRD5A1, CCN4, ZNF418, NCS1, BBS1, CYP27B1, PTPN3, SMURF1, LILRB2, MARCHF7, IL10, HSPA1B, LGI2, CAMSAP3, PEF1, SUGT1, RNF40, CDC25C, PECAM1, KYNU, FOXQ1, GAK, FGFR1, SLCO2A1, RCC2, NOS3, PLPPR4, RBPJ, EMC1, CTSC, RAB11FIP5, CENPN, CLRN2, STT3A, CMTM6, SLC35B4, FECH, POFUT1, CHD4, ORMDL2, PARP1, MAN1B1, ONECUT1, PLA2G12A, CNTROB, METTL3, GAS2L2, SETD6, CD8A, CHRNA3, PTEN, INPP5D, ERH, RAB2A, CD93, GTF2F1, NBEA, WNT1, TSC1, MED12, USH1C, CYLD, MAD2L1, GPS2, TPBG, EZR, FBXO4, ZNRF1, RAD1, HNRNPH3, ITPA, SLA2, IMPG1, MORC2, USP7, HDAC3, SMARCA5, MMP14, TAL1, SLC26A6, TFIP11, VEGFD, RMI2, PI4K2A, SYBU, CD58, IK, PTPN22, KCNJ9, RAC1, GRIN2C, TTF2, GLMN, DCAF1, RSPH4A, HBEGF, IGBP1

Column: peerj-13-20467-s006.xlsx-c5_go_v2023_2_Hs_symbols-Unnamed_237
Genes (720): MYH4, UGT2B28, SNAI2, H1-5, SFTPA1, CCR1, EN1, TESC, MAK, IL10, NANOS1, OR4K1, PTEN, GLUL, CYP46A1, SORBS1, IFRD1, DHX58, CTR9, NDST1, F2R, ID3, RAD1, CTPS2, MYADM, LYN, PCLO, JAGN1, HLA-DRB3, CACNB1, CRHBP, PLA2G12B, MAD2L2, DCC, NRDC, CDC20B, SEC24A, DVL1, POGLUT1, NSUN2, CITED1, RELA, DEFB113, KCNH6, HIP1R, KLHL6, APOL2, NPHP3, TRERF1, DYNAP, PINK1, DAB2, MIER1, SERPINE1, RFX6, DNAJC13, PTPN1, EIF4G3, FXYD2, LAPTM5, CHD5, POLDIP3, RRM1, GSN, PTPRO, SLCO2B1, DYNLRB2, NR1H3, MPHOSPH8, NR4A2, EME2, SIPA1L2, OR2A25, SSX1, MCCC1, METTL13, RNF138, LIX1, CHRD, FOXP3, KLF15, BOLA2, SLC17A7, PEX10, TREM2, RDX, PDE5A, SNN, TPM4, EIF5A, SVIL, STMN2, OR4A47, SMARCA5, SNAP91, JAML, SHH, FBXO7, EPG5, CCL3, CCN3, SLC9C1, IFT25, NUP88, CENPO, KATNB1, EDEM2, FAM107A, LAMTOR1, PAIP1, PTPN3, VIPAS39, GALNT5, ZNRF1, FFAR2, RPL27, DHX16, PI4K2B, LOXL3, EVI5L, GRN, MGST2, P2RX3, FN1, MEF2D, JCAD, MAPK1, PYGO1, XKR9, FOXR1, CXCL17, OLFM2, TNNC1, GMFB, MKKS, ELOVL5, SACK1A, SCAF11, ETV6, ITPKA, H1-4, CHAT, PRKD1, MAP2K6, SUPT6H, MAPT, MMP14, IFNA8, DAB2IP, SLC27A5, SLC37A4, OCLN, KCNK1, CCND1, SLC8A2, CD96, DSTN, PLCB1, UBTF, RGP1, FGF18, ISCU, NUF2, NLRP2B, CYP1A1, ITM2A, PGLYRP3, NABP2, MEX3D, PRKCB, CEP19, CIMAP3, CYTH3, RHEX, FANCL, NPM1, CHFR, GIT1, CSRP3, KIF27, KIT, HK2, CROCC2, HRAS, MDC1, H3-3B, ZFX, IL6ST, MPV17L2, CRYBA2, HNRNPK, DMTN, WNT16, TIMM50, RHOA, DLX1, SPMIP6, CHRM1, TGFBR1, WEE1, CNOT8, MAG, HOATZ, CDADC1, CASP8, EHD1, SRP68, GHRL, NOX1, VPS51, EPO, PDE8B, SOX12, MAPK14, CD3E, SLC16A3, GPR17, NME4, SYCE3, ECT2, PTPN11, FBXO2, KCNQ4, CBLN3, RAB2B, ORC5, SHISA8, PYCR1, CDC42BPB, PPP1R9A, E2F8, STXBP4, JUN, TMEM131L, CHRNA4, SMC3, FKBP5, SZT2, TOB1, IFT172, GPR31, PRKRA, PLAC8, FGFR3, COX11, PSEN1, GAS2L3, GFM1, MED21, EIF4A2, XCL2, CD8B, ELMO3, LPAR2, CELF4, DDX3X, CKAP2, ITPR1, RYR2, OR4C3, SCEL, MTPN, ECRG4, DDX60L, H6PD, MYD88, LCA5, RASD1, KLHL21, HERPUD1, SAMSN1, GUSB, GHRH, CLGN, VEGFA, CTSG, TGFB1, MARCHF5, PRPSAP2, LLGL2, C1QBP, SKA1, PLEK, NT5C3B, FGF13, GRIN3A, MGAT3, MRPL38, ECI2, SLC2A1, PDE4D, UBA5, REC8, PRDM7, TBC1D17, PTPN4, SGPL1, PLA2G3, RB1, KLRC4-KLRK1, PF4V1, GRIA3, GRIP1, HEY2, DLL1, RIPK3, WWTR1, TIAM1, SYT7, RUNX1, MYLIP, H2AC4, PIBF1, RPSA, HSD17B4, GRXCR2, CTSH, EPHB2, CHST8, IL1RAPL2, IFT38, MEIS2, TENM4, GOLGA8S, SRSF4, MKLN1, TP73, TBR1, SLC1A4, GBP2, S1PR5, DLGAP5, ERN1, ORMDL3, ST6GAL1, FLOT1, LINGO2, EFNB2, YJU2, CCNL2, CENPW, FER, MARK3, STT3B, TCF7L2, EIF2AK1, PRCD, MDM2, CIDEB, EBI3, HEXIM1, SYTL4, ONECUT2, INPP5K, NET1, UBA52, ATP7A, GDPD3, CXCL10, HTR2A, SMC1B, ZYG11B, HOXA2, SMAD4, SOX11, SMC1A, DVL3, MBD1, FDXR, RSPH6A, CLN6, PIN1, FBXL12, KBTBD7, WNK1, GORASP1, MOGAT1, GPR4, MLST8, CENATAC, SREBF2, HSPBP1, IMPG2, TJAP1, PIK3CB, TFF1, PAXIP1, CACNA2D1, CLN8, USP49, TSSK4, FNTA, GORAB, SEMA4B, IL1A, E2F5, KCNIP2, RYK, FGF10, HDAC6, SPEF1, CCSAP, ITCH, PLN, SNRPF, MAL2, HOXB2, SMAD2, CCR5, EPHA4, PIK3R1, GGTLC3, RAPGEF4, DNAI1, NIBAN1, SLC22A1, DDR2, GRB2, GAP43, DICER1, NCOA5, RAB7A, KIDINS220, ITGA7, PGRMC1, ERCC1, TRPC3, MAFF, NOX5, ELK3, HEYL, SOCS5, SCIN, FRA10AC1, MAN1C1, EREG, CDK5, CH25H, DHRSX, IPO5, MTOR, DCAF12, HFM1, CAMK2D, TBC1D24, CLEC7A, UTP11, MLH1, SYT4, CHRNB4, SAV1, RAB10, NDUFB8, ULK2, TAOK1, DEFB124, RIPK2, SVBP, GRIK2, EIF6, KIF26B, TRAF5, CNGB1, KCNJ10, PDK2, SLC6A15, RAB5A, CYP51A1, SLITRK5, PCSK1, OR4X1, TJP1, CYP2U1, MAP3K20, IFNG, FEZF1, ETV2, STXBP2, CAMLG, TBXAS1, CDH26, RBM8A, RIN2, GNPDA1, TRPM3, INPP1, PABPC4, LDHA, HDAC4, NDUFAB1, PTPRK, TNRC6C, FEM1B, LZTR1, HLA-E, NFKBIZ, EMC10, SIGLEC14, UFL1, SELPLG, CD6, CNGB3, LAMP2, INSIG2, HSD17B12, GABRA1, CCDC22, DMRT1, FGL2, GSC, NFIA, CST9L, GPSM1, GNRH1, PRKCE, P2RY12, FEM1A, IL12A, FUT3, LDLRAP1, SLITRK6, NUBP2, SLC8A1, RASGEF1A, EPHB6, LRP1, PPP4R2, SEMA4A, IL2RA, CCL14, DHRS4L2, PLAAT4, DEFA4, RAC3, CLIC4, TPPP, RNF10, CDC26, TLR3, FEZF2, PRSS2, HYAL1, CPSF3, KANK3, RING1, PRKN, CLCA4, PSMD10, CDC42EP1, ETV4, RAPGEF3, WAPL, PLPPR5, VEGFB, CDH23, SNX6, FANCB, TWNK, MT-CO2, SLC31A2, SIRT6, MAST2, MTDH, TRAF6, GFI1, LATS1, LSM5, KCNK10, TLR1, NOX4, MPL, DUSP19, CHMP4A, FGR, PROC, MEF2C, HELB, TMPRSS4, NR0B1, SNX1, TNNT3, G6PC1, RACK1, PARS2, TCF7, SFRP1, MAP4, SNX32, RAG1, ZBTB7A, ZFP36L1, HECW2, ERBB4, DRD4, RALY, RAMP3, GAREM1, ZNF675, GPRC5A, THBS3, MYH9, BRSK2, KCNC1, POU3F1, IGF1R, CD27, PKN2, PDLIM5, ELANE, RNPS1, PTPN23, EGR1, PDHA2, CSNK2A1, SOD2, GRPR, SUMO3, CDC20, GABRA5, KHSRP, KLRK1, DNAAF4, P2RX4, RAD17, CNTNAP2, COL10A1, LGMN, PRKCA, MICA, WNT3A, KCNH5, PYCARD, IRF1, OR51E2, DR1, RPS28, CD44, GID8, CTNNA1, EIF2S1, CTSS, LRP5, KIF18A, IL9R, TRIM32, GSK3A, CCHCR1, PHOX2B, RASSF2, P2RX2, GATA1, KDM5A, TCAP, EYA3, ELOVL7, PYGL, MCOLN2, PTK2, LRFN2, GJD2, MPC2, DEDD, FYTTD1, IL9, PYDC1, LTBR, KDR, MYLK2, UQCRC2, SNAI1, PYCR3, SRD5A2, USH2A, CD300A, SERPINH1, DAZ1, RAP1GDS1, LIMA1, SERPINA1, SLC25A15, DDX21, RNF7, OPRM1, DKK1, WDPCP, TNN, TGFB3, STX18, HSPA13, JUNB, TMEM67, CXCR3, SRD5A1, PAX6, SHMT2, DRD5, LARS1, COMP, VIL1, SMCR8, MAD2L1BP, POFUT2, CDKL5, CANX, KCNQ5, EPAS1, TUT4, PRICKLE1, MAP1B, VAMP2, ETV3, CFTR, MYO7A, XCL1, BBS4, CNTF, GNB1, PCSK6, PPP1R13L, TOMM5

Column: peerj-13-20467-s006.xlsx-c5_go_v2023_2_Hs_symbols-Unnamed_238
Genes (734): POGLUT2, WNT10A, NLRC4, KIF13B, MEAK7, DLX2, HIPK1, RECK, TMEM165, RPS3A, CLIP1, ELOVL6, CD74, SLC9C2, VGLL4, ITPR2, EN2, TGFBR2, PLP1, CTNNA2, CACNA2D2, EDN1, XBP1, LRP2, RAB11A, SRP72, KDM8, PRNP, PNKP, FGFR4, TLR4, CHRDL1, GPAA1, COLEC10, S100A14, PRR16, PEX12, GNB5, CDH3, JUND, SERPINA10, CASR, LAMTOR1, PPHLN1, WASF1, FZD9, CCND2, DRAP1, FECH, TP53INP2, XRCC1, XPC, TBC1D19, GATA3, KCNIP3, GOLGA8T, PRORP, SLC22A11, CDK5R1, NAPA, NMB, SYCP1, FOLR1, TUBA1A, HSD17B6, IGFBP6, MGAT4A, IL12B, MIF4GD, SEMA4B, NECAB3, PICK1, SNX4, LMOD1, HSPD1, SUSD4, TRIM13, P2RX7, TM7SF3, CHD6, MAP10, CCR7, GJD3, MLYCD, SLC16A1, KLHL42, TPM1, TGFB1, WDR44, UNG, CCR2, PGAM2, CHGA, RABGEF1, PTPN5, OR4K13, DNAAF5, POLI, MLST8, KANK4, INAVA, PAFAH2, EPB41L5, P2RX4, GNA13, TUT7, CX3CL1, CD24, GZMA, GRIN2A, HADH, FGF16, SCYL2, FANCC, PDGFRA, GSK3A, RNF168, IFT25, PPWD1, VEGFC, CDKN1C, SFRP4, GIMAP7, PAX3, MICB, TACR2, PDGFA, RARA, NDRG4, TRA2B, LCA5L, CHI3L1, SPART, H2AC6, FIBCD1, ITGB1BP2, NR0B2, MCOLN3, PCIF1, MARS1, PID1, SLC22A3, RHOA, GRSF1, IFNB1, SOX11, TPBG, GNRH2, GAS7, NR4A3, BOLA2B, SRSF6, TMEM79, RYK, NUBPL, RARRES2, RMC1, INHBE, UBE2N, GABRA6, PPP1R9B, ECSCR, RNF41, SLCO3A1, RASGRF1, TMIGD2, FGF2, KIF1A, UQCRFS1, SYK, SHISA9, PLA2G15, FLT1, RAD1, MAD2L2, PEX14, MCAM, PYGO1, EIF4H, HCLS1, GHRHR, CYGB, MVP, DAB2, DSC3, HDAC3, METTL3, XCL2, KIF27, GPR32, SEMA4C, CCN4, SLC38A9, MAP1LC3A, MYDGF, CLMP, TCF7L1, SEMA4D, PGLYRP4, DMBT1, CDC42BPG, MEGF8, SLAMF6, LATS2, CXCL11, KHSRP, TGFBR1, PINK1, GALNT6, CDC37, RPL41, SELENOT, RNF8, EIF5A2, UBTFL1, PGF, RPS6KB1, FBXO31, FUT7, CNR1, FGF8, CENPX, SAXO1, TRPM4, INPP4A, YTHDC1, PJA2, HNRNPL, E2F1, IL2RG, CHD4, MGAT1, ETV6, PAN2, RMND5A, WNT5A, INSR, TIPARP, DVL1, CHMP4B, ECT2, MAP4K2, SLC8A2, PRDX1, FBXW7, RIMS2, DEFA5, SCNM1, SCTR, CNKSR3, MCF2, GIT1, CHRNA5, CYP4A11, SLC29A3, PTPRQ, CDC42EP2, CENPE, KIF20B, MYO7B, SLIT1, CLXN, CXCR4, GNPDA2, CLCC1, CSAG1, DKC1, EFNB3, GPI, CDKN1A, SLC2A9, EVI2B, GRIA4, NDUFB9, EPHA5, TLR5, ITCH, GSDME, MED22, DHX8, XCR1, EIF4A3, IL1A, PLAAT5, ITPKB, HSD17B4, TOGARAM1, E2F6, TCOF1, SYT7, TMEM161A, CDC27, RBM15B, CHP1, LEP, PHB1, TAOK2, KDR, TPCN1, CLN3, DYNLT1, PAFAH1B1, CACNB2, HDAC7, STARD10, DAOA, CYP2W1, PISD, CTSK, NR4A2, PICALM, ETV3L, PPBP, OTP, MYLK3, NRIP2, CENPP, DYNC2I1, CDC20B, TIAM1, DNAJC3, PRKDC, CHST9, BTAF1, SFTPA2, ROBO1, POGLUT1, H1-5, EHD2, TOMM6, OLFM3, ERN1, MAP2, CD3G, PRKD1, PSMF1, PTPN13, EXT1, RBM24, OR4X2, MTNR1B, NOXO1, DHX34, CRADD, SOD1, TRIM32, MRM1, MIIP, CAPN10, ERRFI1, REG1A, EMC2, STX5, CIDEB, OR4C45, PDK3, GFM2, DCDC2, COBL, PYGO2, CDK2, IQCJ-SCHIP1, GPX1, HLA-DRB4, EVL, HOXB3, LCK, NR2E1, HES1, MCIDAS, GMFG, LRFN1, LHFPL4, DUSP22, EIF2AK2, RAB5B, DMRTA1, WNT4, FRG1, RAD21, GBP3, CUL7, MARVELD3, ELK4, UBAC2, WHAMM, NLRP12, PDE4B, CD99, RRM2, HYAL2, KMT5B, GJB4, RBFOX1, ZNF830, CBY1, SYT9, EEF1E1, IRAK1, PRKCB, KDM6A, COX14, MMP14, UGT2B28, SGCA, LSM6, FBXO5, KLRC1, RRP1B, HOMER1, MISP, DHRS7, GSK3B, SMARCB1, EGR2, CLSPN, SKA2, METTL23, NANOS2, MAP2K6, SIPA1L3, DMRT1, RGN, GRIN3B, FEM1B, ATP7B, NDEL1, HCAR1, MARCKS, EEA1, HOXA5, USP51, CRHR1, PCK1, VDR, MAPK3, DDRGK1, SLC25A17, G6PC2, BCAT1, DCAF15, LTF, SAXO6, CTSS, PI4KA, CYP26B1, FMO1, CR1, EPPK1, MCHR1, RIPK3, TLR10, GPR31, CHRM2, OR2A4, GIPC1, MMP8, PTCH1, USP10, SNAPIN, SNCA, KATNB1, IGF1, IL33R, ECE1, RNASE1, SWAP70, DHX15, H1-6, LAMTOR2, PRR5, MYBPC3, MRPL39, JAK2, SERPINB3, SMC2, RET, KLRD1, SLC17A8, HTR2C, TBC1D7, COL11A1, SLITRK6, STMN3, ELANE, QRICH1, VMP1, MAGEF1, PAK1, LCP1, TFF2, SSBP1, GPM6A, RYR3, TADA2A, GLA, PLK1, CCDC47, TRPC6, HK3, EMSY, SVIL, RAD52, HOOK1, APP, FEZF2, SLC39A14, TOP1, CCL15, FFAR3, DACT1, TNNI1, SMAD3, GRHL2, HSPA14, RACGAP1, FNIP1, IL1B, KCNC2, FBXL15, KCNA1, CSNK2A2, EYA4, CCL3L1, ZBTB7B, CD274, MARF1, RIOK2, NUDT1, SHH, NLRP3, ENO1, NAGLU, SOST, HLA-F, RAB7A, EPHB2, TDRD7, SACK1B, CLNS1A, DAAM2, FAM110A, RGPD8, PTPN11, ENPP1, CLN8, MCM7, MFSD2A, KCTD10, KCNH7, LRG1, MOGAT2, TOMM70, IFIH1, IFNK, GATA2, TRAF6, CA5A, MTOR, PCSK5, LETMD1, MRC1, ITGA8, NKAP, FNDC5, HAND1, PDCD6, MPP2, HGF, ERC2, QARS1, EZH1, MAP3K7, FOXR2, RAI1, SLC6A16, KLHL25, GADD45A, RBM22, SOCS1, TREM2, COPS8, DDX6, ELOVL1, LDLR, TGFB2, HBB, VIP, PYDC2, LIX1L, SNRPG, OTOA, CD33, SOCS6, PRKN, DYNLT2B, CNP, KCNK12, SNAI2, PAX2, CTHRC1, VPS52, SPG11, IFT20, DLC1, SIX1, DEFB114, KCNJ11, GFI1, STAR, P2RY12, KERA, DLL4, KCNK10, OSBPL6, HDAC5, C20orf173, CELSR1, ENC1, MYD88, CLASP1, PRKCD, HEXB, NGF, SORL1, RSPH9, DMD, PDPK1, HLTF, RASD2, SCN11A, MR1, LRSAM1, CLTRN, CUL4A, SLF1, SLC1A6, SRF, MIER2, DAZ2, RAPGEF3, EPN2, PIK3R2, HIP1R, ST14, TRPC5, FGF10, GABRA2, PLCE1, NVL, PTGS2, RNF103, IFT52, SMAD2, RAG1, ERCC2, PIH1D1, E4F1, CD8B2, ZMPSTE24, DNASE1, RC3H1, KCNS1, TNP1, VEGFB, SUV39H1, ORC1, HEXIM2, DBNL, LRP8, VAMP3, HELQ, H1-10, RAB30, CHMP1A, PRSS57, YES1, MAFG, EIF4E2, PTPN6, CXCL8, CCNO, HSH2D, EDNRA, NPHS1, MYH6, SOX13, LIX1, CEP192, PSMA1, LAT, CTSA, ERBB2, PKN3, NXN, CANX, PTPRN, PRDM9, DENND1B, GRIK3, SNX17, SIGLEC5, NCK1, F2RL1, CD28, MAP9, CD68, PKD1, NPNT, TMEFF2, NFIB, PLCB2, RAD51, CRYBA4, KLF2, SRD5A2, CISD2, DEFB1, FUT4, TBX1, ELN, OPRM1, TBCD, WASF3, OPTN, PDHB, UTP14A, XRCC2, MAP1A, LINGO4, GRIP2, DEFB124, UGT2B4, DNAI2

Column: peerj-13-20467-s006.xlsx-c5_go_v2023_2_Hs_symbols-Unnamed_239
Genes (711): FGF6, PIK3CG, DHX16, PDYN, DAP, IL36R, KCNJ12, CLU, PLXNB2, GSK3A, ENDOG, RNF11, GZMB, MID1, H2AC7, KRT13, CNR1, LDB2, PIK3R1, PAX6, PTPN9, SNX5, KISS1, PHB2, STK39, TRIM21, KIF1A, MAP3K7, ROR2, HPCA, SOD2, LYAR, LRRK2, OR4C46, LEPR, ELOVL2, EGR3, SOSTDC1, PYGO2, FEM1C, CCR1, CTNNB1, SOCS2, MFSD2B, TAP1, DROSHA, KCTD13, CHMP6, CHRFAM7A, SERPINA11, PANK2, CD74, TADA2B, GPHA2, HFM1, FLT3, PARP1, CDK16, CCND3, SDE2, ITPKC, IL38, CAPN2, FBXW11, JAK2, GPR4, FOXS1, ELOVL7, EXT1, HDAC6, RAB11B, EIF2B3, PPP1R11, MYB, SRGAP2, RGP1, KCNH8, COLEC11, TRPV2, MACROH2A1, CTSB, MAPK14, POLR2D, TLR5, SYTL4, CNEP1R1, TRPC4, MYH7, RBM38, RIC8B, ETV4, SLC6A17, NDUFC1, HOXB4, UBE2G2, GGT1, HYKK, CLOCK, DHX9, IL36B, NMBR, PTPRN2, PDK4, RAD51AP1, PLB1, GRIPAP1, SLC39A14, EIF5, PIK3C2A, FLG, ERBB2, TOMM7, BTK, GPLD1, PAK2, RASGRF2, EEF1A1, KAT2B, GLIS2, RAF1, PAX5, MDK, TP63, PTK7, FGF10, SNORC, RNFT1, VEGFD, TRIM14, NAPB, FGG, STMN4, HAND2, EMP2, TPCN2, SMAD3, YAP1, SUV39H2, PINK1, ECD, TGFBR3, PDLIM5, MID2, WNT4, LGALS9, PER2, SLF2, EEF2K, SOX4, HCN1, STX6, ROCK2, PRKCA, WDPCP, RAD50, POGLUT3, PTPN2, DMTN, SIRT1, SLC30A1, PTCD1, TNNI2, RASEF, PABIR1, CCNF, HSD17B8, HYAL3, XRCC3, SOX5, CDKN2B, CKAP4, HSPA8, ERCC6, TRPM4, DNAH1, VPS16, CX3CR1, PYDC5, NFKB1, RELN, SLC29A4, SMARCA2, OAZ1, NKX6-1, CDKN1B, COL11A2, KCNMA1, RC3H2, RNF8, RAET1G, MAPK9, TAOK3, SLC17A9, CXCL12, PDE12, KMO, SACK1C, LAMTOR3, LMOD2, DVL2, FHL1, MICA, CASS4, TMEM260, MME, GPRASP3, VAMP7, CENPF, GHRL, MX1, LRRC32, TRIM54, FGFR2, F2RL2, DNASE1L3, HHIP, TBX10, ULK1, SSTR2, DENND4C, MESP1, KLRD1, SVEP1, FGF17, ATP8A1, PSEN1, KIFC3, PDE8B, SYCP2, KHDRBS1, CDC42EP3, STAT1, SFRP1, SLCO1C1, PITX3, E2F7, NPNT, FTSJ1, RPH3AL, SEC16A, LSM7, ITGA9, CDH4, MED23, MGAT4B, SERP1, PIK3R3, MOS, OR51A2, MCU, FBXL17, ZC3H15, TMEM230, SPP1, CENPQ, TFF3, DYNC1H1, HSPE1, ZP3, PAPSS2, RASAL3, PLEK2, GZMA, FYN, PAFAH1B1, HIPK2, TRPM6, GNG2, TPM1, HLA-G, CCL3L3, TRIB1, DRC4, SLC6A9, MAP1B, JAG2, MVB12A, IQGAP2, DND1, CRHR2, CLASP2, PTPN6, CHRM3, SIGLEC9, PTN, CHRNA6, XBP1, NAXE, PDGFRA, GAR1, DNER, SLC25A18, TENM1, WDR45, ELMO1, FGR, FBXO5, IFIT1, CRYBB1, GRID1, CRABP2, CD160, PTPRR, SASS6, KLF3, YY1, CCL16, IRAK2, PLCB3, KCNK12, CNNM2, SSRP1, ENO2, CNTLN, SLC27A4, PRTN3, SAP30, SFTPD, SRP9, PIAS4, GNL3L, TMF1, PRDX6, KCNK13, MAP1S, CARTPT, MAPK15, DYRK3, TLR2, RAB7A, PLA2G1B, KCNA2, ERBB3, CHMP1B, TPBGL, ZFAND1, MAEL, NRIP3, PTK2, RPL5, GDI1, KCNC3, IFT57, MYLK4, PDPK1, KLRK1, LILRB2, SLIT2, RICTOR, INPP4B, PAM, LCK, CRLF3, COL1A1, DHX36, CNTF, ITGA1, CLIP3, P4HB, MTM1, CA5B, IGF2, OAS1, HGS, ITPR3, MMUT, NEDD4, DEFB116, RPS4X, NLRP2B, GRIN2C, DKK1, C6orf52, EIF4E, CYP39A1, SMAD6, SNX9, TECTA, PSMB4, FFAR4, PROM1, CORO1C, LRBA, VPS72, CDK5, KIF2A, GIPC1, MSH2, DAB1, EFCAB7, EDNRB, CSNK1A1, DGCR8, ITGA4, MIXL1, OR4A5, CD2AP, LARP1, DCLK1, CUL4B, MPL, HAMP, CYP4A22, TBC1D2, GABRA3, H3C1, MBD4, PEX13, CLCN1, GLI3, VPS4B, WNT11, CLN5, HORMAD1, UTP14C, GTF3C5, DSCAML1, TAP2, H1-7, SASH3, CD36, EDEM1, SNCA, PRMT2, INSRR, GPR161, RBM11, DAZ3, ENG, QKI, CELSR2, KIF1C, MAP2K4, SETDB1, CD9, WNT3, PIK3CD, GRIA1, SHH, VIT, KLHL9, MRPL4, GABRB1, APPL2, SIX2, XCL1, CMA1, DAG1, CDC42BPB, TBL2, DCLRE1C, IFNE, EZH2, SYTL2, OR2A42, HKDC1, KAT6A, IPO5, RMDN1, PLPP3, SDHAF2, RPS3, DNAJA3, HOPX, RWDD1, DHRS7B, SLC16A3, KCNIP4, PML, NCKIPSD, PHB1, RNF152, HBEGF, ORAI1, BCAT2, NUDT19, RAB31, DLX5, HDAC1, UBE2V1, EN1, NR5A1, CD4, SAPCD2, E2F2, SMARCC1, TGFB2, IFT27, CCR3, EWSR1, HFE, CCNP, CX3CL1, SEMA4C, IFT52, SLCO4A1, GOLGB1, GIT1, KIF26B, LRRC4, TAS1R2, ERP29, CDC42, CHSY1, EMC3, RBM22, MSRB1, CACNA2D3, RBM4, CWC15, GBP4, TNP2, SLC67A1, P2RX5, UGT2B7, EPGN, ELANE, FGF13, MYF5, CTDSPL2, LRFN2, JUP, CHMP2B, PRR7, GTPBP4, PAN3, RMND5B, NPSR1, HMCES, REG1B, EIF5A, TUBB, QDPR, MTX1, GLA, CHRDL2, S1PR1, ENO1, PTGER4, CDC14B, FERMT2, NOXRED1, TRAIP, ENY2, RHOBTB3, IL12RB1, G6PC3, LAT2, OR4K14, DNA2, ITGB4, ZBTB8A, NAALADL1, PKLR, CACNB3, CCDC170, TH, SURF1, IFNL1, FOS, PKD1, DENND1A, LIX1L, OCRL, EHD3, CTSL, MIER3, RPS14, MCOLN2, SRY, PTEN, HCAR2, CDC6, FUT5, INS, EPHA7, TMOD1, NANOS3, HSPA1A, EXOC5, EDN3, SAXO6, KCNS2, MEPCE, SRPK2, CXCR2, CTSG, MERTK, HOXA7, MARK2, CYP1A1, NRP1, TLR9, NFIC, LRFN3, SPOCD1, HNRNPLL, DDX3X, GCM2, CTSH, SLC45A3, DLG1, GRIP2, NAPA, SEMA4F, SUN5, TCF7L2, RASD2, PQBP1, NR2F2, ERAP1, NMNAT2, RAD21, PPP2CA, NUDT15, TREM2, MORF4L2, NLRP3, MDM2, TGFB1, SPTBN1, LIMK2, CEP192, ZCCHC17, FANCD2, SMC3, TGFBR2, LGALS3, GRIN1, CHRD, KDM6B, STARD4, TMIGD1, CAP1, RACK1, ORMDL3, HDAC9, CHD7, TLE5, GJC2, EXT2, WFDC1, FERMT1, CLPTM1, TLR6, SFTPB, HLA-DRB5, PRMT5, PRRT1, PON1, MRM2, MARCHF1, COX15, MARS2, DEFB118, CDKN1A, KIT, SYK, ZMYND11, SCRIB, DEGS1, DNAJC5, CYP27B1, DMRTA2, XRCC5, RBP4, CDK1, CD99L2, COMMD1, RNASE2, ESCO1, NLRP4, LITAF, DZANK1, PLK1, GATA3, RB1, GALNT7, MANSC4, FRS2, UPF1, NEFL, KMT5C, PTPRC, PPL, GJD4, PCK2, EGF, RNF169, IL1A, SMAD5, BOLA3, SLC46A2, ECE1, PLA2G5, IL1B, MOGAT3, EIF5AL1, RBFOX2, TNFAIP3, SOCS7, TPPP, GNPNAT1, SMARCD3, POGLUT2, CYBB, CEP20, SPACA9, SCN10A, VPS53, PACSIN2

Column: peerj-13-20467-s006.xlsx-c5_go_v2023_2_Hs_symbols-Unnamed_240
Genes (713): METAP1, KIF14, RAB11B, KCNB1, GRB2, NFE2L2, PARK7, KAT2A, HEG1, COL1A1, KYAT1, CSNK1D, CNTN2, HGFAC, HYDIN, IER3IP1, CHN2, KCNIP1, H1-8, LAX1, PLAG1, SGIP1, RARA, PDGFRB, DERL1, CLN6, INCENP, SACK1D, RPTOR, SPTBN4, CYP1A1, ENAH, PTGS2, RRAS, SOD3, ERBB4, GBP5, SFTPC, RNF212, VPS54, RFX6, CHMP4C, COX16, TNNI3, RPS17, SCRN1, IRAK1, GK, GPR33, CTSS, DMRTB1, OMA1, MAP2K7, HMGB2, DNM1L, EZH2, GARIN3, GRPEL1, PUM1, PROM2, WNK4, SPDYA, RAB7B, MAP1S, LINGO2, ELAVL4, TRPM2, PARP6, PLAT, HDGFL2, CPAP, TRPV3, PIF1, CASTOR1, TACR1, DEFB114, MGAT4C, STX3, IL1B, EXOSC1, DBN1, SKAP1, LGALS9, E2F4, NPY5R, WIPI1, NAGLU, SHANK1, CAPN3, CDK5R1, SLC19A1, PAX7, PMPCA, CHRM1, LGALS3, RNFT2, PROX1, NUDT7, HTRA2, RNF31, PTTG1, HFE, MSRB2, ENDOV, PSMA2, PFAS, UPF3A, CDC42EP4, CX3CR1, PLA2G2A, CNTFR, HLA-E, LRRK2, RPS7, PRKCE, THRA, FAM3B, CDKN1B, SAXO1, SLIT3, TBC1D20, PLEKHM1, HOMER1, NOD2, ZYX, VGLL4, VTN, IRAK3, CDK16, SLC52A3, EZR, ETS1, PLXNB3, TLR6, RXRA, RAB32, WNT7A, TBX15, MYO3A, LARS1, TAF1, CTC1, MAP2K1, KAT7, PBX1, PTPRS, HHEX, SMCR8, HACE1, SEMA5A, SETX, CD4, KIF2A, ST8SIA2, MED24, MICB, DAZ4, G6PD, ERBIN, CHRM4, DHRS7C, DLG4, MTCL2, KCNJ13, GSK3B, HGF, RBM4B, CLASP2, GPRC5B, CCR4, OSTM1, CD63, CLCF1, H2BC1, ZNF598, PHB2, TARDBP, SSTR4, XCL2, HSPA1B, CYP4B1, CRYBB2, TECPR1, ZFYVE27, MRTFA, LGMN, CACNA2D4, KDM8, FANCE, CHP1, TF, BUB1, DUSP1, TMBIM1, LIMK1, RAD23A, ETFBKMT, ITPR3, XRCC5, ELMO2, ZNF622, UQCRH, MFAP2, GZMB, GRID2, CD38, SYVN1, DHX9, EDEM2, CELSR3, DNAJB6, KIT, RBX1, USP30, EEF1A2, LITAFD, PTPN7, MMP14, FGR, CCL17, PIK3CG, DVL3, CCR7, CNNM4, CDC42BPA, SCN11A, REN, DYRK1A, MCL1, UBE2J1, TRIM58, FGF8, ITIH1, TGFBR1, CACNB4, HRH1, VAMP8, CD44, PFKM, BPGM, MIF, SLC31A1, RBFOX3, PIK3R4, ZC3H8, RBM4, MAP2K5, KCNK15, TRPM7, CXADR, RIC1, SLCO2B1, GORASP1, MAJIN, SLC22A2, HBP1, MARCHF2, FOXA1, SLC9A1, NFKB2, MRE11, JAK1, FGF1, TENM3, INPP5D, TCIRG1, HCN2, KIF2B, NCAPH, HRC, GMIP, GJE1, PI4KB, LRRC4C, EXOC1, RAB11FIP5, LOC102724560, SRPRA, TBX21, CHRNA10, MSH2, MYD88, RNASE6, VRK1, CNTF, CYP1A2, FUT6, HOXA9, CDC7, ETAA1, PEX14, CX3CL1, DKK3, MECP2, TPPP2, CTSC, PLCB1, SMAD7, RASL10A, IFT57, GNRHR, MMS19, PON3, MKKS, MTMR14, LMOD3, SERPINA12, MESD, KCNA5, KLRC4-KLRK1, PIK3CA, TGFB2, CRB2, DNASE2, NPR3, NAPB, FOXM1, KIF5A, ATP8A2, CASR, MEF2C, SLC2A13, RMI2, WNT10B, POGLUT3, LAMTOR4, DAPK3, CEP250, RPS5, SLC25A17, IFT88, HIF1A, TRIM25, PRPF19, S1PR2, HAND1, C8orf88, SMO, DAPK1, TFRC, ELF3, DHX29, HDAC7, NFKB1, TRIM63, TFEB, EMC4, RAD50, VPS33A, MX2, EIF5A, TMOD1, EDNRA, TEAD1, UTP15, NUPR1, GLP1R, CORO1B, HOXA10, TRPM4, DCSTAMP, OTUD7B, RNF111, PLCG2, FGF18, KCNA1, TH, PROM1, LAG3, CD40LG, KIF22, TWF2, DGKQ, GPAM, CHMP2A, ETV5, NDUFC2, NNT, CLCN2, CCNQ, RAD51, REG3A, OAZ2, CCR2, GLDN, PLA2G3, RDX, PIK3R5, LRFN4, IFNW1, TRIM15, NME6, NR2E1, DNAH10, CEP57, CDC42, PDGFA, LIPA, MID2, EIF4A1, TGFB1I1, KRT17, TAP2, PRB3, ZNHIT3, LYN, SLCO4C1, HTD2, SLC6A18, CHRNA1, MOXD1, KLF11, NR5A2, STAT5B, PCSK9, SCG5, KMT5B, KMT2C, EFNA5, RIDA, OR4C5, DNAI7, EPHB3, SYCP1, WNT1, SOX10, E2F3, CTR9, RORA, PTK2B, PLK2, PRDX6, GABRB2, PA2G4, SYNGAP1, WNT4, SLC9A6, TRIM32, PARM1, RAN, TAS2R13, SAP30BP, HMGA2, CRK, NEDD1, MECOM, WNT11, TNFAIP3, LSM8, MDN1, EHD4, ERBB3, DHCR24, EGLN1, DEGS2, IFNB1, TMOD2, PIP4P1, CXCR3, SEL1L, MYH7B, MYOF, FGB, PARN, CD80, GOLPH3, SLX1A, TNF, SNF8, MYF5, RAB10, FCGR2B, FLT4, FLRT1, CENPS, WHRN, SPOUT1, FKTN, YAP1, CDKN1C, PLCB4, SIX4, SRGAP2C, ECT2, MAPRE1, MVB12B, SPN, CWC22, ORAI2, CDC37, E2F8, FHOD3, CDC45, IDNK, NSF, CMKLR2, NET1, DAB2IP, RNF11, PPIB, MCUB, STXBP3, LRSAM1, LMOD1, CARMIL1, APRT, ENO1, CHRNA7, FIS1, RIMS1, SLC25A2, IGFBP1, WNT3, PRSS22, SAV1, PCK1, FBXW11, KCNK13, RBP4, CHD8, QRSL1, TPM4, TCL1A, MRM3, RALA, DENND1B, MAD2L1BP, GDF2, PPIF, NR1D1, FAAH, GRIP1, KCNJ11, CORO1A, DRD1, CCL4, CNR1, ENDOG, ENPP1, ITGA10, GDI2, HES1, HCAR3, CDH5, FGF23, MBTD1, CD96, VCP, RASGRP1, EPHA1, GRIN2A, SMAD6, NCS1, FGF13, MCU, FYN, SIRT3, PBRM1, CHSY3, NAPG, CTH, ECE2, ITGAD, FERMT2, TGFBR3, FHIT, JAK3, SORL1, PTGER4, SOCS3, SIRPA, TMTC1, MRPL40, CXCL10, ENO3, NLRP6, SOX6, LPAR1, GLB1, EREG, H3C10, CYP7B1, SMC4, EPHA5, PAK3, KCNC4, DENND4C, CLN3, COLEC12, CDK5, DICER1, HNRNPM, GPHB5, IFITM5, CLBA1, TOMM70, EFNA1, STX2, CCDC186, ZBTB16, F13A1, PTPN22, TLR4, IL1RN, CREBL2, PPARG, LDOC1, PIDD1, PKD2, GKN1, RHOH, ENTHD1, POMP, HOXB5, FZD5, IFT74, RCN3, OR4K15, SYCP2L, TMBIM6, CXCL9, FOXC1, IRS1, IL24, ITGB2, FER, DCLK2, GRK2, IL4, PPP3CA, SNX6, CDC123, SREBF1, NF1, BCKDHB, TLR7, FOSL2, PSEN1, PENK, DNM2, GABPA, GDI1, TYROBP, CD248, PTH, SNX19, CYP3A4, GRIN3B, MPC2, ITGB1BP1, CDKN2C, POM121, RAD9A, TNFRSF13B, DSCAML1, SPAG5, PEG10, SEMA4D, PTPRU, MARCHF6, GDPD2, GABRA4, TSPAN2, MYF6, KLF4, H2AC8, SPHK2, DEFB118, SHFL, NR4A2, DYSF, LRFN3, SURF4, H1-5, TMEM79, EGR4, VPS72, SFRP2, NUDT2, SLC4A2, OR51A4, MAPK3, SMARCC2, KCNS3, YTHDC2, FTSJ3, CTSO, DMBX1, PAK1, PARVA, FBXL2, OR2A5, RBPJ, GPNMB, PDPK1, GHSR, SDE2, WDR1, ELOVL3, PPP2R1A, P2RX6, PDIA4, IL13, CCNE1, GALNT8, TYSND1, IFNG, CLSTN1, EIF5B, RIPK1, P2RX7, STN1, CNBP
